Source: Rummagene, which extracts columns of genes from supplementary tables. Genes are given as human symbols even where the study used another organism, and not in the table's order.

Genes (41): DNMT1 EPHA6 SH3GL1 GTF2F1 DSCAML1 SMIM35 KANK3 MAP2K7 CNIH3 MUC16 SLC44A2 DNM2 ADGRG1 VMAC OLFM2 CACNA1A ABCG4 JAML UHRF1 SMARCA4 PIP5K1C LDLR RAB3D ADGRE1 PDE4A INSR HNRNPM KANK2 DPP9 ARHGEF18 NFIX APOC3 MLLT1 ZNF709 KDM4B GNA15 KRI1 PLIN4 ZNF439 MAN2B1 CATSPERD
Column: 41598_2017_16550_MOESM2_ESM.xlsx-Supp_Table5-Unnamed_12
Caption: Supplementary Table 5

Genes (11): HSD11B1L FZR1 MAN2B1 SLC25A41 DUS3L HOOK2 CCL25 GOT2 ZNF440 TRAPPC4 TLE5
Column: 41598_2017_16550_MOESM2_ESM.xlsx-Supp_Table5-Unnamed_20
Caption: Supplementary Table 5

Paper: PMC5704019
